Gene lists read by software from the paper's tables and supplementary files (Rummagene). Names were converted to human gene symbols, whatever the organism studied; row order is not kept.

Genes (151): ACIN1, ACTB, ADAR, AGGF1, AGO2, AGO3, AGO4, AKAP8L, ALKBH5, ANGPTL5, ANKRD46, ANO5, B3GALT2, BCCIP, BUD13, CAND1, CBS, CCL2, CDC5L, CELF4, COX5A, CPSF3, CPSF6, CPSF7, CSMD3, CSTF2, CSTF2T, DDIT4, DDX24, DDX3X, DDX42, DDX55, DDX59, DDX6, DGCR8, DHX30, DKC1, DMRTA2, DOCK11, DTYMK, EIF2AK2, EIF3D, EIF3H, ELAVL2, ELMO1, EWSR1, FAM120A, FBL, FMR1, FOXN4, FTO, FUS, GLO1, GNL3, GPKOW, GRSF1, GRWD1, HDAC9, HERC3, HERC5, HLTF, HNMT, HNRNPA1, HNRNPF, HNRNPU, IFI44L, IFITM3, IGF2BP1, IGF2BP3, ILF3, LARP4, LGALS3BP, LSM11, MAF, MATR3, MBNL1, MBNL2, MED12, MEGF10, METAP2, MMP16, MOV10, MX1, NCALD, NCBP2, NKRF, NLGN4X, NOL12, NOLC1, NPM1, NT5DC2, NTRK3, OLIG1, PCBP2, PIANP, PIP5K1B, PPIG, PPIL4, PPP1CB, PRPF8, PTBP1, PTPRZ1, PUM2, QKI, RBFOX2, RBM10, RBM15, RBM5, RBM6, RBPMS, RC3H1, RPLP0, RPS11, RPS3, S100B, SAFB2, SALL1, SBDS, SCCPDH, SLBP, SLC7A3, SLITRK2, SLTM, SMARCA4, SND1, SPPL3, SRSF9, SSB, ST3GAL3, ST8SIA2, SUGP2, TARDBP, TCF4, TMEM74, TNRC6A, TRA2A, U2AF1, UCHL5, USP36, VIM, WDR33, XPO5, XRCC6, XRN2, YTHDC1, YWHAG, ZC3H7B, ZNF385D, ZNF432, ZNF529, ZNF622
Column: Table_2.xlsx-development-specific_targets-Unnamed_1
Caption: information of the conserved and rewired targets of lncRNA biomarkers can be seen in **Supplementary material 3**  Click here for additional data file

Genes (71): AGGF1, AGO2, AGO3, AGO4, ARPP21, BUD13, CHST10, CLVS2, CPSF6, CPSF7, DDX1, DDX59, EIF3D, EWSR1, EXO5, FAM120A, FASTKD4, FBL, FUBP3, FUS, FXR1, GPKOW, HLTF, HNRNPU, HTRA1, IFI44, IGF2BP2, IGF2BP3, ILF3, IRF9, LSM11, MAP3K9, MBNL1, MBNL2, MOV10, MPPED2, NKRF, NOL12, NOLC1, PAPPA, PARP9, PRICKLE2, PRKAA2, PSD4, PUM2, QKI, RBM10, RBM15, RBM22, RBM5, RBM6, RIGI, RNF150, RNMT, RPS3, RPS4Y1, RTCB, S1PR1, SND1, SPPL3, STARD13, TARBP2, TIAL1, TNRC6A, UCHL5, WDR33, XPO5, XRCC6, YTHDF1, ZFY, ZNF287
Column: Table_2.xlsx-development-specific_targets-Unnamed_4
Caption: information of the conserved and rewired targets of lncRNA biomarkers can be seen in **Supplementary material 3**  Click here for additional data file

Genes (861): AASDHPPT, ABCF2, ABHD3, ABI2, ABR, ABRACL, ACBD6, ACIN1, ACTG1, ACTL6A, ACTR1A, ACTR3, ADAR, ADAT1, ADCY4, ADD3, AGGF1, AGO2, AGO3, AGO4, AGPAT1, AHCYL2, AHDC1, AHRR, AJUBA, AK5, AK9, AKAP8L, ALDH16A1, ALMS1, ANKRD17, ANKRD24, AP1G2, APEH, APOOL, APP, AQR, ARF3, ARF4, ARFGEF1, ARHGAP12, ARID5A, ARIH1, ARL4C, ARPP21, ATL2, ATP1A2, ATP2B3, ATP6V1E1, ATXN3, AXL, B2M, BACH2, BASP1, BBS9, BCAR1, BCCIP, BCL11A, BCL2L1, BCLAF1, BEST1, BFAR, BGLAP, BHLHE40, BIRC6, BKGD, BLTP3A, BMP2K, BMPR2, BNIP3, BPGM, BRIX1, BRMS1, BRMS1L, BTG2, BUD13, C12orf75, C14orf93, C17orf75, C19orf73, C1R, C2CD5, C8orf76, CABLES2, CAPN7, CAPNS1, CAPS2, CASP8AP2, CBL, CBS, CBX7, CCDC102B, CCDC141, CCDC146, CCDC15, CCDC171, CCDC51, CCDC85C, CCNA2, CCNL2, CCNY, CCZ1B, CD83, CDC20, CDC50A, CDC7, CDCA7L, CDK12, CDK4, CDK5RAP3, CEBPZ, CELF4, CENPI, CENPK, CENPL, CENPP, CEP55, CEP89, CHAC1, CHAC2, CHRAC1, CHST10, CISD1, CLCF1, CLIC4, CLPTM1L, CLTB, CLVS2, CMIP, CMPK1, CNNM4, COCH, COG3, COIL, COL4A5, COPS5, CPD, CPSF1, CPSF2, CPSF6, CPSF7, CPT2, CRAT, CREB1, CREB3L2, CRLF3, CRNKL1, CRTC2, CRY2, CSRNP1, CSTF2, CSTF2T, CTBS, CTC1, CTSC, CUTA, CWF19L1, CXXC1, CXXC5, DAG1, DAP3, DBF4, DCHS1, DDAH1, DDIT4, DDX1, DDX24, DDX39A, DDX3X, DDX42, DDX49, DDX55, DDX56, DDX59, DDX6, DEAF1, DENND2C, DENND3, DENND4B, DEPDC1, DGCR2, DGCR8, DGKE, DGUOK, DHX30, DHX33, DHX36, DIDO1, DKC1, DNAJB6, DNAJB9, DNAJC5, DNPH1, DRG2, DTL, DTX2, DUS2, DUSP5, DVL2, E2F4, E2F5, EBAG9, ECI2, ECSIT, EEF1A1, EEF1B2, EFCAB11, EFHD1, EFNB3, EIF2S3, EIF3D, EIF3H, EIF3L, EIF4A2, EIF4G2, EIF5, ELAVL2, EMC1, EMC7, EMC9, EML1, ENTPD6, EOMES, EPB41, EPG5, ETAA1, ETFA, ETV1, EVI2A, EWSR1, EXO5, EXOC5, EXOC7, EXT2, EZR, FAF1, FAM120A, FAM131A, FAM219B, FAM220A, FAM222B, FANCD2, FANCI, FAR2, FARP2, FASTKD4, FBL, FBN2, FBXL20, FBXO31, FBXW11, FCHSD2, FEM1B, FGD5, FGFR3, FHOD1, FIBIN, FICD, FKBP1B, FKBP4, FMR1, FN1, FOSL2, FOXK2, FOXM1, FTL, FTO, FUBP1, FUBP3, FUS, FXR1, GABARAPL1, GADD45A, GAL3ST4, GCFC2, GGPS1, GINS3, GLOD4, GLS, GMEB2, GNE, GNPDA1, GOLGA8B, GOLIM4, GOT2, GPD1, GPKOW, GPR107, GPR155, GPR19, GPSM1, GRAMD1C, GRPEL2, GRSF1, GRWD1, GSK3B, GTF3A, GTPBP1, HCFC1, HDAC9, HDGF, HDLBP, HEATR6, HEXIM1, HEY1, HFM1, HIC2, HLTF, HMGCR, HNRNPA1, HNRNPF, HNRNPU, HSP90AB1, HSPBP1, HTRA1, HYCC2, IARS2, ICAM2, IDS, IFI44, IFITM1, IFNGR1, IGF2BP1, IGF2BP2, IGF2BP3, IGSF3, IKZF2, IL13RA2, IL18, IL27RA, IL7, ILF3, IMP4, INHA, INHBA, INPP5F, IPO4, IQSEC1, IRF9, ISOC2, ISYNA1, ITGB3BP, ITGB5, ITPKC, JPH4, JUND, KCTD7, KHK, KHNYN, KIAA0513, KIAA0753, KIAA1549L, KIF20A, KIF3C, KMT2E, LAMC1, LARP4, LDB1, LDLRAD3, LETMD1, LGALS3, LHFPL2, LIF, LIG1, LIG4, LIMD1, LMBRD1, LMF1, LMO4, LNPEP, LONP1, LONRF1, LPXN, LRCH1, LRP10, LRRC49, LRRC58, LRRC8A, LRSAM1, LSM11, LSS, LTBP3, LYSMD3, LYST, MACF1, MADD, MAGIX, MAN1A1, MAN1B1, MAP3K13, MAP3K9, MARCKS, MAT2A, MATR3, MAU2, MBNL1, MBNL2, MBP, MCM2, MCM3, MCMBP, ME2, MECOM, MED13, MED15, MED29, MEST, METAP2, METTL15, METTL4, METTL6, METTL9, MEX3A, MGAT1, MIB1, MLLT11, MMAB, MMP24, MMRN1, MOB1A, MOCOS, MOV10, MPI, MPPED2, MRPL18, MRPL2, MRPL24, MRPL27, MRPL49, MRPS12, MRPS30, MRPS9, MRTO4, MSL2, MTBP, MTCH2, MTFR2, MTHFD1, MTHFD2, MUTYH, MYH9, MYLIP, MYO19, MYO5C, MYOM1, NAA38, NADSYN1, NAV1, NCBP2, NCOA1, NCOR2, NCS1, NDC80, NDRG2, NDRG4, NDUFAF4, NIF3L1, NIN, NINJ1, NIPAL3, NIPSNAP1, NKD2, NKRF, NLE1, NOA1, NOL12, NOLC1, NONO, NOP56, NPHP4, NR1D2, NRSN2, NSUN5, NT5DC1, NTNG2, NUFIP2, NUMB, NUP214, NUP62CL, OBSL1, OSGEP, OSGIN2, P4HB, PABPC1, PABPC4L, PAK1, PAPPA, PARG, PARP1, PARP4, PARP9, PCBP2, PCBP4, PCED1A, PCGF5, PCYOX1L, PCYT1B, PCYT2, PDCD2, PDE7A, PELO, PEX16, PEX3, PGAM1, PHB2, PHF19, PHF2, PHF20L1, PI4K2A, PIAS1, PIAS3, PIGQ, PIGX, PIP5K1C, PITPNC1, PKN2, PLAU, PLCB4, PLCL1, PLEKHB1, PLEKHB2, PLEKHF2, PLEKHM1, PLOD3, PLXND1, PMPCA, POFUT4, POLE2, POLR1D, POLR2C, POLR2E, POLR2J3, POLR3B, POLR3E, POLR3F, POM121C, POU2F2, POU3F2, PPA2, PPARD, PPIF, PPIG, PPIL4, PPM1M, PRICKLE2, PRKAA2, PRKAB2, PRKCE, PRKRIP1, PROM1, PRPF3, PRPF40B, PRPF8, PRPS1, PRPSAP1, PRRG1, PRSS36, PSAT1, PSD4, PSKH1, PSMD7, PTBP1, PTMA, PUM2, PURB, PXDN, PYCR1, QKI, QNG1, QSOX1, QTMAN, RAB18, RAB1A, RAD17, RAD51B, RALGAPA1, RALGPS1, RANBP10, RANGAP1, RAPH1, RARG, RASSF8, RBBP6, RBFOX2, RBM10, RBM15, RBM22, RBM25, RBM39, RBM42, RBM5, RBM6, RBP1, RBPMS, RC3H1, RCE1, RCN1, RCOR3, RDH10, REC8, RECQL5, RFC2, RFC3, RFX5, RHBDF1, RICTOR, RIGI, RILP, RIT1, RMND5B, RNF103, RNF114, RNF130, RNF150, RNF41, RNF5, RNFT2, RNMT, ROR1, RP9, RPL13, RPL21, RPL22, RPL22L1, RPL23, RPL35A, RPLP1, RPS21, RPS27L, RPS3, RPS4Y1, RPS6KL1, RPS9, RPSA, RPUSD3, RRS1, RSL1D1, RTCB, RTKN2, RUMY4, RWDD2B, S1PR1, SACM1L, SAFB2, SAP130, SCAMP3, SCARA3, SCARB1, SCML2, SCN1B, SCNM1, SCRN2, SCYL1, SDCCAG8, SDF2L1, SEL1L, SEMA4D, SEPHS1, SERTAD3, SESN1, SGPP1, SH3YL1, SHARPIN, SHCBP1, SHMT2, SIAE, SIGMAR1, SIL1, SKI, SLAIN2, SLBP, SLC16A1, SLC1A1, SLC25A29, SLC25A3, SLC29A2, SLC30A9, SLC35A5, SLC37A4, SLC38A9, SLC3A2, SLC43A1, SLITRK4, SLK, SLTM, SMARCA4, SMARCAL1, SMARCD1, SMC4, SMCO4, SMNDC1, SNAP23, SND1, SNRNP48, SNX18, SNX24, SNX27, SNX5, SOCS2, SORD, SOX9, SPATA2, SPPL3, SPRY2, SPRYD3, SPRYD4, SPTAN1, SRSF9, SS18L2, SSB, SSRP1, SSX2IP, STARD13, STAT1, STC2, STRBP, STRN, STRN4, STXBP4, SUGP2, SUGT1, SUMO2, SURF4, SV2A, SYMPK, SYNGR2, TACC3, TAF15, TAF1D, TARBP2, TARDBP, TBC1D16, TBCEL, TCFL5, TCP11L1, TEX2, THAP9, TIA1, TIAL1, TMEM106B, TMEM107, TMEM116, TMEM123, TMEM138, TMEM161A, TMEM208, TMEM245, TMEM254, TMEM39B, TMTC4, TMX1, TNKS2, TNRC6A, TNRC6C, TOLLIP, TOMM20, TOP3A, TOP6BL, TPX2, TRA2A, TRA2B, TRAF5, TRAF7, TRAIP, TRAK1, TRDMT1, TRIB2, TRIM11, TRIM16, TRIM32, TRIM4, TRIM66, TRIM69, TRMT11, TRMT2B, TSHZ1, TSLIG1, TTC39C, TTI2, TUBB2B, TUBGCP3, TUBGCP6, TUFT1, TXNIP, U2AF1, UBC, UBE2B, UBE2D3, UBE2K, UBE3D, UBR5, UCHL5, UHRF1, ULK1, ULK4, UNC45A, UPRT, USO1, USP16, UTP6, VAMP3, VAMP4, VCPIP1, VEGFA, VEPH1, VEZT, VOPP1, VPS26B, VPS54, WAC, WDFY3, WDR13, WDR24, WDR33, WDR59, WDR76, WWP1, XPO5, XRCC2, XRCC6, XRN2, XYLT2, YTHDF1, YWHAG, ZBED1, ZBTB1, ZBTB39, ZC3H7B, ZDHHC11, ZDHHC4, ZFP28, ZFP36, ZFP36L2, ZFTRAF1, ZFY, ZIC2, ZNF136, ZNF155, ZNF233, ZNF251, ZNF280B, ZNF281, ZNF287, ZNF394, ZNF438, ZNF461, ZNF48, ZNF514, ZNF581, ZNF589, ZNF622, ZNF623, ZNF629, ZNF76, ZNF784, ZNF804A, ZNF83, ZNF844, ZNF845, ZNG1E, ZW10
Column: Table_1.XLSX-rewired-Unnamed_1
Caption: of the conserved and rewired lncRNA-mRNA interactions and hub lncRNAs can be seen in **Supplementary material 1**  Click here for additional data file

Paper: PMC9880432
